Source: Rummagene, which extracts columns of genes from supplementary tables. Genes are given as human symbols even where the study used another organism, and not in the table's order.

Genes (29): NETO1 PEX5L OGDH HSPA2 HSP90AA1 HMOX1 RAPSN HSPB8 ARSI ERC2 NOXO1 EFHD2 MYO1F PIF1 HSPH1 CAPS2 TAT DHODH C1QTNF4 NPFFR1 BAG3 BEST3 NHLH1 COL6A1 SAMSN1 SERPINH1 CBS KCNE3 RTN4RL1
Column: 12859_2017_1664_MOESM1_ESM.xlsx-Sheet1-Symbol
Caption: page with a portion of the regulated genes from the LMH study (Additional file **1**)  NCBI Gene Entrez ID List for the Case Scenario. This file contains NCBI gene Entrez ID list. The first column is Entrez ID, and the second column is the gene symbol. (XLSX 9 kb)

Paper: PMC5418709
